Gene lists read by software from the paper's tables and supplementary files (Rummagene). Names were converted to human gene symbols, whatever the organism studied; row order is not kept.

Genes (1146): A2M, AAAS, ABCB1, ABCB6, ABCC1, ABCC2, ABCC4, ABCC5, ABCG2, ABI1, ACADM, ACLY, ACP2, ACSL1, ACSL3, ACSL4, ACTA1, ACTBL2, ACTN4, ACTR3, ADAM10, ADAM15, ADAM17, ADAM9, AGTRAP, AHCYL1, AHNAK, AIMP1, AIMP2, ALB, ALDH3A2, ALDOA, ALG1, ALG11, ALPP, ANKH, ANO6, ANTXR1, ANXA1, ANXA11, ANXA2, ANXA6, AP1AR, AP1B1, AP1G1, AP2A1, AP2A2, AP2B1, AP2M1, AP2S1, APH1A, APLP2, APMAP, APOA1, APOA2, APOB, APOC3, APP, ARCN1, ARF3, ARF6, ARFGAP1, ARFRP1, ARL5B, ARL6IP1, ARL6IP5, ARL8A, ARL8B, ARPC1B, ARPC4, ASAH1, ASPH, ATG9A, ATL2, ATL3, ATP11A, ATP11B, ATP11C, ATP13A1, ATP13A3, ATP1A1, ATP1B1, ATP1B3, ATP2A2, ATP2B4, ATP2C1, ATP5F1A, ATP5F1B, ATP5F1C, ATP5F1D, ATP5MF, ATP5PB, ATP5PD, ATP5PF, ATP5PO, ATP6AP1, ATP6AP2, ATP6V0A1, ATP6V0A2, ATP6V0D1, ATP6V1A, ATP6V1B2, ATP6V1C1, ATP6V1G1, ATP6V1H, ATP7B, ATP9A, ATP9B, B2M, B3GALT6, B3GAT3, B4GALT1, BACE2, BAG2, BAG6, BANF1, BASP1, BCAM, BCAP31, BET1, BET1L, BNIP1, BPNT2, BSDC1, BSG, BST2, CA9, CAD, CADM1, CALR, CALU, CANT1, CANX, CAPZA1, CAPZB, CASK, CAV1, CCDC47, CCT2, CCT3, CCT4, CCT5, CCT6A, CCT7, CCT8, CD109, CD151, CD276, CD320, CD44, CD46, CD47, CD55, CD58, CD59, CD70, CD81, CD9, CD99L2, CDC42, CDC50A, CDK5RAP3, CEMIP2, CFL1, CHP1, CHST14, CHST3, CISD2, CKAP4, CKM, CLCC1, CLCN3, CLCN7, CLIC1, CLINT1, CLPTM1, CLPTM1L, CLTA, CLTC, CLU, CMTM4, CNNM2, CNNM3, CNP, CNPY2, COMT, COPA, COPB1, COPB2, COPE, COPG1, COPG2, COPZ1, COQ9, CORO1C, COX4I1, COX5A, COX5B, CPD, CPM, CPNE8, CPS1, CPT1A, CS, CSNK1G3, CSPG4, CTDNEP1, CTSA, CTSB, CTSC, CTSD, CTSZ, CUL3, CUX1, CXADR, CXCR4, CYB5R3, CYC1, CYFIP1, CYP20A1, CYP2S1, CYP51A1, CYSTM1, DAD1, DAG1, DAGLB, DARS1, DBN1, DCD, DDOST, DDR1, DDR2, DDRGK1, DDX17, DDX21, DDX23, DDX39A, DDX3X, DDX5, DENND11, DERL1, DERL2, DHCR24, DHCR7, DHRS7, DHX30, DHX9, DIPK2A, DLG1, DMD, DNAJA1, DNAJA2, DNAJB1, DNAJB11, DNAJB12, DNAJB4, DNAJB6, DNAJC13, DNAJC5, DNASE1L1, DNASE2, DOCK6, DOCK7, DPM1, DPM3, DPP7, DSG2, DSP, EBAG9, EBNA1BP2, ECE1, ECEL1, EEF1A1, EEF1D, EEF1E1, EEF1G, EEF2, EFEMP1, EFTUD2, EGFR, EI24, EIF2S3, EIF3B, EIF3CL, EIF3E, EIF3K, EIF3L, EIF4A3, EIF6, EMC1, EMC2, EMD, ENDOD1, ENG, ENO1, EPB41L1, EPB41L2, EPHA2, EPHB4, EPHX1, EPRS1, ERBB2, ERGIC1, ERGIC2, ERGIC3, ERH, ERLIN2, ERMP1, ERP29, ERP44, ESYT1, ESYT2, EXTL2, EZR, F11R, F5, FADS1, FAF2, FAM177A1, FAM20B, FAM3A, FARP1, FASN, FAT1, FBL, FDFT1, FERMT2, FGFR1OP2, FKBP8, FKRP, FLNA, FLOT1, FLOT2, FLVCR1, FOLR1, FSCN1, FTSJ3, FURIN, FUT8, FYN, FZD6, GAA, GALNT1, GALNT10, GALNT2, GALNT6, GALNT7, GANAB, GAPDH, GAR1, GBA1, GDE1, GGH, GLA, GLB1, GLB1L2, GLCE, GLG1, GLT8D1, GNA11, GNA13, GNAI1, GNAI2, GNAI3, GNAO1, GNAQ, GNAS, GNB1, GNB2, GNB4, GNG12, GNG5, GNL3, GNS, GOLGA2, GOLGA5, GOLGA7, GOLGB1, GOLIM4, GOLM1, GOLPH3, GOSR1, GPR107, GPR108, GPRC5A, GPX8, GRN, GTPBP4, H2AC20, H2BC18, H2BC21, HACL2, HADHA, HADHB, HEXA, HEXB, HFE, HLA-A, HLA-C, HM13, HMOX1, HMOX2, HNRNPA0, HNRNPA1, HNRNPA2B1, HNRNPAB, HNRNPC, HNRNPF, HNRNPH1, HNRNPH3, HNRNPK, HNRNPL, HNRNPM, HNRNPR, HNRNPU, HP, HPSE, HRAS, HS2ST1, HSD17B11, HSP90AA1, HSP90AB1, HSP90B1, HSPA5, HSPA8, HSPA9, HSPB1, HSPD1, HSPE1, HTATIP2, IARS1, ICAM1, IDH3A, IDH3B, IER3IP1, IFI30, IFITM1, IFNGR1, IGF1R, IGF2R, IGSF3, IGSF8, IL6ST, ILF2, ILF3, IMPDH2, INPP5K, IQGAP1, ITCH, ITFG1, ITGA1, ITGA2, ITGA3, ITGA5, ITGA6, ITGAV, ITGB1, ITGB5, ITM2B, ITPRIP, JAK1, JUP, KANK2, KARS1, KCNK1, KDELR1, KDSR, KIAA0319L, KIAA2013, KIDINS220, KPNB1, KRT1, KRT10, KRT14, KRT17, KRT18, KRT2, KRT5, KRT8, KRT9, L1CAM, LAMC1, LAMP1, LAMP2, LAMTOR1, LAMTOR2, LAMTOR3, LAMTOR5, LANCL1, LARS1, LBR, LCLAT1, LDHA, LDHB, LDLR, LEPROT, LGALS1, LGALS3, LGALS3BP, LGR4, LIFR, LIMA1, LIN7C, LMAN1, LMAN2, LMAN2L, LMBRD1, LMBRD2, LMNA, LMTK2, LNPEP, LPCAT1, LPCAT3, LPGAT1, LRCH4, LRP1, LRP10, LRP4, LRP6, LRP8, LRPPRC, LRRC59, LSS, LTBR, LTF, LYN, LYPD3, M6PR, MAL2, MAN1A2, MAN1B1, MAN2A1, MAN2B1, MANF, MARCKS, MARCKSL1, MBOAT7, MCAM, MCM3, MDH2, MET, MFSD1, MFSD6, MGAT1, MGAT2, MGAT4B, MGAT5, MGST1, MGST2, MGST3, MLEC, MMP15, MOB4, MOSPD2, MPP7, MPZL1, MPZL2, MRPL12, MSLN, MSMO1, MSN, MT-CO2, MTCH2, MTDH, MVP, MYADM, MYL6, MYO1B, MYO1C, MYOF, NACA, NAGPA, NAPA, NBAS, NCEH1, NCKAP1, NCSTN, NDFIP1, NDFIP2, NDRG3, NDUFAF2, NEU1, NHERF1, NHERF2, NOP2, NOP56, NOP58, NOTCH2, NPC1, NPC2, NPM1, NPR3, NPTN, NR3C1, NRAS, NSDHL, NSUN2, NUCB1, NUCB2, NUCLEOLIN, ORMDL1, OSBP, OSBPL10, OSBPL8, OSBPL9, OSTM1, P4HA1, P4HA2, P4HB, PA2G4, PABPC1, PACC1, PACSIN3, PALM, PAM16, PBXIP1, PCBP1, PCBP2, PCSK9, PCYOX1, PCYT1A, PDCD4, PDCD6, PDCD6IP, PDIA3, PDIA4, PDIA6, PDZD8, PES1, PFKM, PFKP, PFN1, PGK1, PGRMC1, PGRMC2, PHB1, PHB2, PHGDH, PHLDB2, PI4K2A, PI4K2B, PIEZO1, PIP5K1A, PKM, PKP3, PLAUR, PLBD2, PLD1, PLD3, PLEC, PLEK2, PLEKHH3, PLIN3, PLOD1, PLOD2, PLOD3, PLP2, PLSCR1, PLSCR3, PLXNB2, PODXL, PODXL2, POR, PPFIBP1, PPIA, PPIB, PPM1L, PPP1CC, PPP2CA, PPP2R1A, PPP3CB, PPT1, PPT2, PRDX1, PRDX3, PRDX4, PRDX6, PRKCSH, PRKDC, PRNP, PROCR, PRPF19, PRPF8, PRSS21, PRSS56, PSAP, PSEN1, PSEN2, PSMA8, PSMC2, PSMC6, PSMD11, PSMD2, PSMD3, PSMD8, PTGES2, PTGFRN, PTMA, PTP4A1, PTPN1, PTPRF, PTPRJ, PTPRK, PTPRM, PTPRS, PTRH2, PVR, QPCTL, QSOX1, QSOX2, RAB10, RAB11B, RAB11FIP1, RAB11FIP5, RAB12, RAB14, RAB17, RAB18, RAB1A, RAB1B, RAB20, RAB21, RAB27A, RAB2A, RAB30, RAB31, RAB32, RAB34, RAB35, RAB3D, RAB43, RAB4A, RAB5A, RAB5B, RAB5C, RAB6A, RAB7A, RAB8A, RAB9A, RABAC1, RABL3, RAC1, RALA, RALB, RAN, RAP1B, RAP2B, RARS1, RBBP4, RBM39, RBM4, RBMX, RCN1, RCN2, RCN3, RDH10, RDH11, RDH14, REEP4, REEP5, REEP6, RELT, RER1, RETSAT, RHOB, RHOD, RHOF, RHOG, RINT1, RNF149, RNF5, ROR1, ROR2, RP2, RPL10, RPL10A, RPL11, RPL12, RPL13, RPL13A, RPL14, RPL15, RPL17, RPL18, RPL18A, RPL19, RPL22, RPL23, RPL23A, RPL24, RPL26, RPL27, RPL27A, RPL28, RPL3, RPL30, RPL31, RPL34, RPL35A, RPL36, RPL37A, RPL38, RPL4, RPL5, RPL6, RPL7, RPL7A, RPL8, RPL9, RPLP0, RPLP1, RPLP2, RPN1, RPN2, RPS10, RPS11, RPS12, RPS13, RPS14, RPS15A, RPS16, RPS18, RPS19, RPS2, RPS20, RPS21, RPS23, RPS25, RPS27, RPS27A, RPS28, RPS29, RPS3, RPS3A, RPS4X, RPS5, RPS6, RPS7, RPS8, RPS9, RPSA, RRAS, RRAS2, RSL1D1, RTN2, RTN3, RTN4, RTN4RL2, RUFY1, RUVBL1, RUVBL2, S100A10, SACM1L, SAR1A, SCAMP1, SCAMP2, SCAMP3, SCAMP4, SCARB1, SCARB2, SCD, SCFD1, SCFD2, SDC1, SDCBP, SDF2L1, SDF4, SDHA, SEC11A, SEC13, SEC22B, SEC23A, SEC23IP, SEC24C, SEC61A1, SEC61B, SEC62, SEMA4C, SERBP1, SERINC1, SERINC3, SERPINA1, SERPINE2, SERPINH1, SF3B3, SFT2D1, SFT2D2, SH3GLB1, SKP1, SLC11A2, SLC12A2, SLC12A4, SLC12A9, SLC16A1, SLC16A3, SLC17A5, SLC18B1, SLC19A1, SLC1A3, SLC1A4, SLC1A5, SLC20A1, SLC20A2, SLC25A3, SLC25A5, SLC25A6, SLC27A2, SLC27A4, SLC29A1, SLC2A1, SLC2A3, SLC30A1, SLC30A5, SLC30A6, SLC30A7, SLC33A1, SLC35A1, SLC35A2, SLC35B2, SLC35C1, SLC35E1, SLC35F2, SLC38A1, SLC38A12, SLC38A2, SLC38A7, SLC39A10, SLC39A14, SLC39A3, SLC39A6, SLC3A2, SLC43A3, SLC44A1, SLC4A2, SLC4A7, SLC5A6, SLC61A1, SLC6A9, SLC7A1, SLC7A5, SLC9A6, SLC9A8, SLCO4A1, SLMAP, SNAP23, SNAP29, SNAPIN, SNRNP200, SNRNP70, SNRPA, SNRPB, SNRPD2, SNRPE, SNRPF, SNX1, SNX3, SNX6, SNX9, SORBS2, SORT1, SPCS3, SPECC1, SPNS1, SPRYD7, SPTAN1, SPTBN1, SPTLC1, SPTLC2, SQLE, SQSTM1, SRP14, SRPRB, SRSF1, SRSF3, SRSF6, SRSF7, SSR1, SSR4, ST3GAL4, STBD1, STEAP3, STIM1, STOM, STON2, STRN, STRN3, STRN4, STT3A, STX10, STX12, STX16, STX4, STX5, STX6, STX7, STX8, STXBP3, SURF4, SVIP, SYNGR2, SYNGR3, SYPL1, SYPL2, SYS1, TAGLN2, TARDBP, TBL1XR1, TBL2, TCP1, TECR, TEX2, TEX264, TF, TFRC, TGFBR1, THEM6, TIMM44, TIMP1, TKT, TM9SF1, TM9SF2, TM9SF3, TM9SF4, TMED1, TMED10, TMED2, TMED3, TMED4, TMED5, TMED9, TMEM106B, TMEM115, TMEM120A, TMEM132A, TMEM165, TMEM167A, TMEM167B, TMEM179B, TMEM184A, TMEM184B, TMEM192, TMEM205, TMEM230, TMEM33, TMEM43, TMEM59, TMEM63A, TMEM63B, TMEM87A, TMEM9, TMF1, TMPO, TMT1A, TMUB1, TMX1, TMX2, TNFSF9, TOLLIP, TOMM22, TOMM40, TOR1A, TOR1AIP1, TOR1AIP2, TOR1B, TPBG, TPCN1, TPD52, TPD52L2, TPI1, TPP1, TPP2, TPRG1L, TRA2A, TRA2B, TRAP1, TRIM27, TRIM28, TSPAN13, TSPAN14, TSPAN3, TSPAN6, TUBA4A, TUBB, TUBB4B, TUBB6, TUFM, TXNDC5, UBAC2, UBIAD1, UBL4A, UBR5, UBTD2, UCHL5, UFL1, UGCG, UGGT1, ULBP2, UQCRC1, VAMP2, VAMP3, VAMP4, VAMP7, VAMP8, VANGL1, VAPA, VAPB, VAT1, VCP, VDAC1, VDAC2, VDAC3, VIM, VKORC1L1, VLDLR, VPS26A, VPS35, VPS45, VTI1A, VTI1B, WDFY1, WFS1, WLS, XRCC5, XRCC6, XYLT2, YBX1, YES1, YIF1A, YIF1B, YIPF1, YIPF2, YIPF3, YIPF4, YIPF5, YIPF6, YWHAB, YWHAE, YWHAG, YWHAQ, YWHAZ, ZC3HAV1, ZDHHC13, ZDHHC5, ZFPL1, ZMPSTE24, ZW10
Column: pnas.2508961122.sd01.xlsx-Sheet_1-Gene_Symbol

Genes (63): ACTA1, ACTBL2, ACTN4, ALPP, AP1B1, AP1G1, AP2A1, AP2B1, AP2M1, AP2S1, ATL3, BASP1, CLINT1, CLTA, CORO1C, CUX1, CYFIP1, DARS1, DDX39A, DNAJC13, EBNA1BP2, EIF3CL, EPRS1, FERMT2, FLNA, FOLR1, FTSJ3, GLG1, GNAI1, GNAI2, GNAI3, GNAO1, GNG12, GOLIM4, IARS1, IQGAP1, KANK2, KRT18, LAMC1, MCM3, MPP7, MT-CO2, MVP, NOP2, NR3C1, PIP5K1A, PLEC, PRDX6, RAC1, RARS1, RPL34, RSL1D1, SDF4, SLC19A1, SORBS2, SPTAN1, SPTBN1, SRP14, TRA2B, TUFM, TXNDC5, UQCRC1, YWHAE
Column: pnas.2508961122.sd01.xlsx-Sheet_2-Gene_Symbol

Genes (1372): AAAS, ABCB6, ABCC2, ABCC4, ABCC5, ABCG2, ACADM, ACADVL, ACP2, ACSL1, ACSL3, ACSL4, ACTA1, ACTBL2, ACTG1, ACTN1, ACTN4, ACTR1A, ACTR2, ACTR3, ADAM10, ADAM15, ADAM9, ADAR, ADRM1, AFAP1, AGPAT1, AGPS, AGTRAP, AHNAK, AIFM1, AIMP1, AIMP2, AK2, ALB, ALDH3A2, ALDOA, ALG1, ALG11, ALPP, ALYREF, ANKH, ANTXR1, ANXA1, ANXA2, ANXA6, AP1AR, AP1B1, AP1G1, AP1M1, AP1S1, AP1S2, AP1S3, AP2A1, AP2A2, AP2B1, AP2M1, AP2S1, AP3B1, AP3M1, APH1A, APLP2, APMAP, APOB, APOL2, APP, ARAF, ARCN1, ARF3, ARF4, ARF5, ARFGAP1, ARFRP1, ARL6IP1, ARL6IP5, ARL8A, ARL8B, ARPC2, ARPC4, ARPC5L, ASAH1, ASNS, ASPH, ATG9A, ATL2, ATL3, ATP11A, ATP11B, ATP11C, ATP13A1, ATP13A3, ATP1A1, ATP1B1, ATP1B3, ATP2A2, ATP2C1, ATP5F1A, ATP5F1B, ATP5F1C, ATP5MF, ATP5MK, ATP5PB, ATP5PO, ATP6AP1, ATP6AP2, ATP6V0A1, ATP6V0A2, ATP6V0D1, ATP6V1A, ATP6V1G1, ATP9A, ATP9B, ATXN2L, B2M, B3GALT6, B3GAT3, B4GALT1, B4GALT4, BAG2, BAG6, BAIAP2, BANF1, BASP1, BCAM, BCAP31, BET1, BET1L, BMP2K, BNIP1, BOP1, BPNT2, BRIX1, BSG, BST2, BTN3A1, BYSL, BZW2, C1GALT1, C1GALT1C1, C1QBP, C5orf15, CACYBP, CAD, CALR, CALU, CAND1, CANT1, CANX, CAPRIN1, CAPZA1, CAPZB, CAV1, CCDC47, CCT2, CCT3, CCT4, CCT5, CCT6A, CCT7, CCT8, CD109, CD151, CD276, CD320, CD36, CD44, CD46, CD47, CD55, CD59, CD63, CD70, CD81, CD9, CD99L2, CDC42, CDC42BPB, CDC42EP1, CDC50A, CDK1, CDK5RAP3, CEMIP2, CERS2, CFL1, CHMP4B, CHP1, CHPF2, CHST12, CHST14, CHST3, CHSY1, CISD2, CKAP4, CKB, CKM, CLCC1, CLCN2, CLCN3, CLCN7, CLIC1, CLINT1, CLN3, CLN5, CLPTM1, CLPTM1L, CLTA, CLTB, CLTC, CLU, CMTM6, CNNM2, CNNM3, CNOT1, CNP, CNPY2, COMT, COPA, COPB1, COPB2, COPE, COPG1, COPG2, COPZ1, CORO1C, COX6B1, CPD, CPM, CPS1, CRELD1, CRIM1, CRLF1, CRTAP, CSE1L, CSGALNACT2, CSNK1G3, CSNK2A1, CSRP1, CTNND1, CTSA, CTSB, CTSC, CTSD, CTSF, CTSZ, CUL3, CUL4A, CUX1, CXADR, CXCR4, CYB5R3, CYFIP1, CYP20A1, CYP51A1, DAB2, DAD1, DAG1, DAGLB, DAP3, DARS1, DBN1, DCD, DCTN1, DDB1, DDOST, DDR1, DDX1, DDX17, DDX20, DDX21, DDX24, DDX27, DDX39A, DDX3X, DDX47, DDX5, DDX6, DEGS1, DENND11, DERL2, DHCR24, DHRS7, DHX15, DHX30, DHX9, DIPK2A, DKC1, DNAJA1, DNAJA2, DNAJB1, DNAJB11, DNAJB12, DNAJB4, DNAJC10, DNAJC13, DNAJC5, DNAJC7, DNASE1L1, DNASE2, DNM1L, DPM1, DPM3, DPP7, DSG1, DSG2, DSP, DYNC1H1, DYNLL1, EBAG9, EBNA1BP2, EBP, ECE1, EDC4, EEF1A1, EEF1B2, EEF1D, EEF1E1, EEF1G, EEF2, EFEMP1, EFR3A, EFTUD2, EGFL7, EGFR, EI24, EIF2S1, EIF2S2, EIF2S3, EIF3A, EIF3B, EIF3C, EIF3D, EIF3E, EIF3F, EIF3G, EIF3H, EIF3I, EIF3K, EIF3L, EIF3M, EIF4A1, EIF4A3, EIF4B, EIF4G1, EIF4G2, EIF5, EIF5B, ELAVL1, ELP3, EMC1, EMD, ENDOD1, ENDOG, ENG, ENO1, EPB41L1, EPB41L2, EPHA2, EPHB4, EPHX1, EPRS1, EPS15, EPS15L1, ERGIC1, ERGIC2, ERGIC3, ERH, ERLIN2, ERMP1, ERP29, ERP44, ESYT1, ESYT2, ETFA, EWSR1, EXOSC3, EXT2, EXTL2, EZR, F11R, F5, FAF2, FAM120A, FAM177A1, FAM20B, FAM3A, FAM91A1, FARP1, FARSA, FARSB, FASN, FASTKD4, FAT1, FBL, FCHO2, FDFT1, FHL2, FKBP10, FKBP9, FKRP, FLG2, FLII, FLNA, FLOT1, FLOT2, FLVCR1, FOLR1, FSCN1, FURIN, FUS, FUT8, FYN, G3BP1, GAA, GAK, GALNT1, GALNT10, GALNT2, GALNT6, GALNT7, GANAB, GAPDH, GBA1, GCNT2, GDAP2, GEMIN4, GEMIN5, GGH, GINM1, GLA, GLB1, GLB1L2, GLG1, GLT8D1, GNA11, GNA13, GNAI1, GNAI2, GNAI3, GNAQ, GNAS, GNB1, GNB2, GNB4, GNG12, GNL3, GNS, GOLGA2, GOLGA5, GOLGB1, GOLIM4, GOLM1, GOLPH3, GOLPH3L, GOLT1B, GORASP2, GOSR1, GOSR2, GPI, GPR107, GPR108, GPR180, GPRC5A, GPRC5C, GPS1, GPX8, GRN, GRWD1, GTPBP4, GTSE1, GXYLT1, H1-5, H2AC20, H2BC18, H2BC21, HACL2, HADHA, HADHB, HEXA, HEXB, HFE, HLA-C, HM13, HMOX1, HMOX2, HNRNPA0, HNRNPA1, HNRNPA2B1, HNRNPA3, HNRNPAB, HNRNPC, HNRNPD, HNRNPF, HNRNPH1, HNRNPK, HNRNPL, HNRNPM, HNRNPR, HNRNPU, HNRNPUL1, HPDL, HPSE, HRNR, HS2ST1, HSD17B10, HSD17B11, HSP90AA1, HSP90AB1, HSP90B1, HSPA13, HSPA4, HSPA5, HSPA8, HSPA9, HSPB1, HSPD1, HSPE1, HTATIP2, HYOU1, IARS1, ICAM1, IDH3A, IDH3B, IDH3G, IER3IP1, IFI30, IFITM1, IGF1R, IGF2BP1, IGF2BP3, IGF2R, IGSF3, IGSF8, IL6ST, ILF2, ILF3, IMPDH2, INPP5K, IPO5, IPO7, IQGAP1, ITFG1, ITGA2, ITGA5, ITGA6, ITGAV, ITGB1, ITGB5, ITM2B, ITPR3, JAG2, JAGN1, JAK1, JUP, KANK1, KANK2, KARS1, KCNK1, KDELR1, KDSR, KIAA0319L, KIAA2013, KIDINS220, KPLCE, KPNA2, KPNB1, KRAS, KRT1, KRT10, KRT14, KRT16, KRT17, KRT18, KRT2, KRT5, KRT7, KRT8, KRT9, KTN1, L1CAM, LAMC1, LAMP1, LAMTOR1, LAMTOR2, LAMTOR3, LAMTOR5, LANCL1, LARP1, LARS1, LDHA, LDHB, LDLR, LGALS1, LGALS3, LGALS3BP, LGMN, LIFR, LIMA1, LIN7C, LMAN1, LMAN2, LMAN2L, LMBRD1, LMBRD2, LMNA, LMO7, LNPEP, LOC102724197, LOX, LPCAT1, LPCAT3, LPL, LRCH4, LRP1, LRP4, LRP8, LRPAP1, LRPPRC, LRRC59, LRRC8A, LSS, LTF, LY6K, LYN, M6PR, MAGED2, MAL2, MAN1A1, MAN1A2, MAN1B1, MAN2A1, MAN2B1, MANEA, MANF, MAP4K4, MAP7, MARCKS, MARCKSL1, MATR3, MBOAT7, MCAM, MCFD2, MCM3, MCM7, MDH2, MET, METTL9, MFSD1, MGAT1, MGAT2, MGAT5, MGST1, MKI67, MKRN2, MLEC, MLF2, MMP15, MOB4, MOV10, MPZL1, MRPL11, MRPS17, MRPS18B, MRPS22, MRPS23, MRPS27, MRPS28, MRPS34, MRPS7, MSI2, MSLN, MSN, MT-CO2, MTCH2, MTREX, MVP, MXRA7, MYADM, MYBBP1A, MYH10, MYH9, MYL6, MYO18A, MYO1B, MYO1C, MYOF, NACA, NAGA, NAGPA, NAP1L1, NAPA, NBAS, NCEH1, NCSTN, NDFIP1, NDRG1, NDRG3, NENF, NEU1, NHERF1, NHERF2, NIBAN2, NME1, NOLC1, NONO, NOP2, NOP56, NOP58, NOTCH2, NPC1, NPC2, NPM1, NPM3, NPTN, NR3C1, NRAS, NRP1, NSDHL, NSUN2, NUCB1, NUCB2, NUCLEOLIN, NUMB, NUP155, NUP160, ORMDL1, OSBP, OSBPL10, OSBPL11, OSBPL8, OSBPL9, P4HA1, P4HA2, P4HB, PA2G4, PABPC1, PABPC4, PACC1, PACSIN2, PACSIN3, PAICS, PALM, PAM, PARP1, PBXIP1, PCBP1, PCBP2, PCYOX1, PCYT1A, PDCD11, PDCD4, PDCD6, PDCD6IP, PDHA1, PDIA3, PDIA4, PDIA6, PDLIM1, PDLIM5, PES1, PFKM, PFKP, PFN1, PGAP2, PGK1, PGRMC1, PGRMC2, PHB1, PHB2, PHF6, PHGDH, PI4K2A, PI4K2B, PICALM, PIEZO1, PIGG, PIGT, PIK3C2A, PIP4K2A, PIP5K1A, PIP5K1C, PKM, PKMYT1, PKN2, PKP3, PLAUR, PLBD2, PLD1, PLD3, PLEC, PLEK2, PLEKHH3, PLIN3, PLOD1, PLOD2, PLOD3, PLP2, PLXNB2, PODXL, PODXL2, POLD1, POLR2H, POMGNT1, POR, POTEJ, PPFIBP1, PPIA, PPIB, PPP1CA, PPP1CB, PPP1CC, PPP1R12A, PPP1R9A, PPP2CA, PPP2R1A, PPP6C, PPT1, PPT2, PRCP, PRDX1, PRDX3, PRDX4, PRDX6, PRKAR2A, PRKCSH, PRKDC, PROCR, PRPF19, PRPF8, PRRC1, PRRC2C, PRSS21, PRSS23, PRSS56, PSAP, PSEN1, PSEN2, PSMA6, PSMA7, PSMC1, PSMC3, PSMC4, PSMC5, PSMC6, PSMD1, PSMD11, PSMD12, PSMD13, PSMD2, PSMD3, PSMD4, PSMD5, PSMD6, PSMD7, PSMD8, PSME1, PSME3, PTBP1, PTCD3, PTGFRN, PTP4A1, PTPN1, PTPRJ, PTPRK, PTRH2, PURA, PVR, PWP1, QPCTL, QSOX1, QSOX2, RAB10, RAB11B, RAB11FIP1, RAB11FIP5, RAB12, RAB14, RAB18, RAB1A, RAB1B, RAB20, RAB21, RAB23, RAB2A, RAB30, RAB31, RAB32, RAB34, RAB35, RAB3D, RAB43, RAB4A, RAB4B, RAB5A, RAB5B, RAB5C, RAB6A, RAB7A, RAB8A, RAB9A, RABAC1, RABL3, RAC1, RALA, RALB, RAN, RANBP2, RANGAP1, RAP1A, RAP1B, RAP2B, RAP2C, RARS1, RBBP4, RBM22, RBM39, RBM4, RBMX, RCN1, RCN2, RCN3, RDH10, RDH11, RDH14, REEP5, REEP6, REPIN1, RER1, RETSAT, RFC4, RHBDD2, RHEB, RHOA, RHOB, RHOG, RNASET2, RNF149, RNF167, RNH1, ROR2, RPA1, RPL10, RPL10A, RPL11, RPL12, RPL13, RPL13A, RPL14, RPL15, RPL17, RPL18, RPL18A, RPL19, RPL21, RPL22, RPL23, RPL23A, RPL24, RPL26, RPL27, RPL27A, RPL28, RPL29, RPL3, RPL30, RPL31, RPL32, RPL34, RPL35, RPL35A, RPL36, RPL37A, RPL38, RPL4, RPL5, RPL6, RPL7, RPL7A, RPL8, RPL9, RPLP0, RPLP1, RPLP2, RPN1, RPN2, RPS10, RPS11, RPS12, RPS13, RPS14, RPS15, RPS15A, RPS16, RPS18, RPS19, RPS2, RPS20, RPS21, RPS23, RPS24, RPS25, RPS27, RPS27A, RPS28, RPS29, RPS3, RPS3A, RPS4X, RPS5, RPS6, RPS7, RPS8, RPS9, RPSA, RRAS, RRAS2, RRM1, RRP1B, RSL1D1, RTN2, RTN3, RTN4, RTN4RL2, RUFY1, RUVBL1, RUVBL2, S100A11, S100A8, SACM1L, SAFB, SAR1A, SCAMP1, SCAMP2, SCAMP3, SCAMP4, SCARB1, SCARB2, SCCPDH, SCD, SCFD1, SCIN, SCPEP1, SDC1, SDCBP, SDF2L1, SDF4, SDHA, SEC11A, SEC13, SEC22A, SEC22B, SEC23A, SEC23B, SEC23IP, SEC24A, SEC24B, SEC24C, SEC31A, SEC61A1, SEC61B, SEC63, SEMA4C, SERBP1, SERINC1, SERPINE2, SERPINH1, SF3B1, SF3B3, SFPQ, SFT2D2, SH3BP4, SHMT2, SIDT2, SKP1, SLC11A2, SLC12A2, SLC12A4, SLC12A7, SLC12A9, SLC16A1, SLC16A3, SLC17A5, SLC18B1, SLC1A3, SLC1A4, SLC1A5, SLC25A3, SLC25A5, SLC25A6, SLC27A2, SLC27A4, SLC29A1, SLC2A1, SLC2A3, SLC2A4, SLC30A1, SLC30A5, SLC30A6, SLC30A7, SLC35A2, SLC35B2, SLC35E1, SLC35F2, SLC38A1, SLC38A2, SLC39A10, SLC39A11, SLC39A14, SLC39A3, SLC39A6, SLC3A2, SLC41A1, SLC43A3, SLC44A1, SLC4A2, SLC4A7, SLC5A6, SLC61A1, SLC7A1, SLC7A5, SLC9A6, SLC9A8, SLCO4A1, SLMAP, SMAP2, SMOC1, SNAP23, SNAP29, SNAP47, SNAPIN, SNRNP200, SNRNP70, SNRPA, SNRPB, SNRPC, SNRPD2, SNRPD3, SNRPF, SNX1, SNX2, SNX33, SNX4, SNX5, SNX6, SNX9, SOAT1, SORBS2, SORT1, SPCS2, SPECC1, SPECC1L, SPG21, SPNS1, SPRY1, SPRY4, SPRYD7, SPTAN1, SPTBN1, SPTBN2, SPTLC1, SQSTM1, SREBF1, SRP14, SRPK1, SRPRB, SRSF1, SRSF2, SRSF3, SRSF5, SRSF6, SRSF7, SRSF9, SSB, SSR1, SSR4, SSRP1, ST13, ST3GAL1, ST3GAL4, STAT3, STEAP3, STIM1, STOM, STON2, STRAP, STRN, STT3A, STT3B, STUB1, STX10, STX12, STX16, STX4, STX5, STX6, STX7, STX8, STXBP3, SUB1, SUPT16H, SURF4, SVIL, SYNCRIP, SYNGR2, SYPL1, SYPL2, SYS1, TAF15, TAGLN2, TAP2, TARDBP, TARS1, TBL1XR1, TBL2, TBL3, TCP1, TECR, TFRC, TGFBR1, THEM6, TIAL1, TIMM44, TIMP1, TIMP3, TKT, TM7SF3, TM9SF1, TM9SF2, TM9SF3, TM9SF4, TMED1, TMED10, TMED2, TMED3, TMED4, TMED5, TMED9, TMEM106B, TMEM115, TMEM165, TMEM167A, TMEM167B, TMEM179B, TMEM184A, TMEM185B, TMEM192, TMEM205, TMEM230, TMEM33, TMEM43, TMEM59, TMEM63A, TMEM63B, TMEM87A, TMPO, TMT1A, TMX1, TNFRSF10B, TNFSF9, TNPO1, TOP1, TOP2A, TOR1A, TPBG, TPCN1, TPD52, TPD52L2, TPI1, TPP1, TPP2, TPRG1L, TPST1, TRA2A, TRA2B, TRABD2A, TRAP1, TRIM25, TRIM27, TRIM28, TRIP11, TRIP13, TRMT6, TRMT61A, TSPAN13, TSPAN3, TSPAN6, TSR1, TTC1, TUBA1C, TUBA4A, TUBB, TUBB4B, TUBB6, TUBG1, TUFM, TXNDC5, UBAP2L, UBIAD1, UBL4A, UBR4, UBR5, UCHL5, UCK2, UFL1, UGCG, UGGT1, UMPS, UPF1, UQCRC1, UQCRC2, USE1, USO1, USP7, UTP14A, UTP20, VAMP2, VAMP3, VAMP4, VAMP7, VAMP8, VANGL1, VAPA, VAPB, VAT1, VCP, VDAC1, VDAC2, VDAC3, VIM, VKORC1, VKORC1L1, VLDLR, VPS35, VPS45, VPS4A, VTI1A, VTI1B, WARS1, WDFY1, WDR36, WDR44, WDR74, WIPF2, WLS, XPO1, XPO5, XPR1, XRCC5, XRCC6, XRN2, XXYLT1, XYLT2, YBX1, YES1, YIF1A, YIF1B, YIPF1, YIPF2, YIPF3, YIPF4, YIPF5, YIPF6, YWHAB, YWHAE, YWHAH, YWHAZ, ZC3HAV1, ZDHHC13, ZDHHC3, ZDHHC5, ZFPL1, ZMPSTE24, ZW10
Column: pnas.2508961122.sd02.xlsx-Sheet_1-Gene_Symbol

Genes (132): ACADVL, ACTA1, ACTBL2, ACTG1, ACTN1, ACTN4, ACTR3, AGTRAP, ALDOA, ALPP, AP1AR, AP1G1, AP1M1, AP1S2, AP1S3, AP2A1, AP2A2, AP2B1, ARF3, ARPC2, ARPC4, ARPC5L, ATG9A, ATL3, ATP6V1A, ATP6V1G1, BMP2K, CD36, CDC42BPB, CFL1, CKB, CLCN2, CLINT1, CLN3, CLTA, CLTC, CORO1C, CPS1, DAGLB, DDX1, DDX39A, DHX15, DNAJC5, EEF1B2, ENG, EPB41L1, EWSR1, FHL2, FOLR1, GANAB, GNAI1, GNAI2, GNAI3, HADHA, HADHB, HNRNPA0, HNRNPA1, HNRNPA2B1, HNRNPA3, HNRNPD, HRNR, HTATIP2, INPP5K, IQGAP1, LGALS3, LMBRD2, MCM3, MCM7, MOB4, MYH10, MYL6, NACA, NDRG1, NONO, NRP1, PDCD4, PGK1, PI4K2A, PIP4K2A, PIP5K1A, PIP5K1C, PLEC, PLOD3, POTEJ, PPP1CB, PPP6C, PRDX6, PRRC1, PSMA6, PSMA7, PSMD5, RAB4A, RAC1, RALB, RNASET2, RRM1, RTN2, RTN3, RTN4, S100A11, SCCPDH, SCIN, SEC23A, SEC24A, SLC1A4, SLC27A2, SLMAP, SNX33, SNX6, SNX9, SORBS2, SPTAN1, SPTBN1, SRSF2, SRSF9, STON2, STRN, STUB1, SUB1, SUPT16H, TIAL1, TKT, TMEM179B, TPD52, TPP1, TPRG1L, TUFM, UMPS, UPF1, VIM, WDR44, WIPF2
Column: pnas.2508961122.sd02.xlsx-Sheet_2-Gene_Symbol

Genes (15): AGTRAP, ALPP, ATG9A, ATL3, CLCN2, CLN3, DAGLB, ENG, LMBRD2, RTN2, RTN4, SLC1A4, SLMAP, TMEM179B, TMEM243
Column: pnas.2508961122.sd02.xlsx-Sheet_3-Unnamed_6

Paper: PMC12519218
